Paper: PMC3989599
Source: Rummagene, which extracts columns of genes from supplementary tables. Genes are given as human symbols even where the study used another organism, and not in the table's order.

Column: elife02181s001.xlsx-Reproducible-Unnamed_3
Caption: from embryonic protein extracts also identified an identical group of interacting proteins (Table 1; **Supplementary file 1**)  Complete list of proteins specifically co-immunoprecipitating with Myc-tagged Fandango and Myc-tagged Prp19.List of proteins co-immunoprecipitating with Myc-tagged Fandango in ovaries (germ-line) and embryos, and with Myc-tagged Prp19 in embryos. Protein extracts from embryos and ovaries not expressing the Myc-tagged proteins were used as negative controls (−). Two replica experiments were performed for each condition. Proteins were identified by LC-MS-MS and data were blasted against the Flybase database using Mascot Search (see ‘Materials and methods’ for detail). The presence of a protein was measured from the total number of peptides (Matches), the number of non-repeated sequence peptides (Sequences) and the respective Score according to Mascot Search. Predictions of Human protein orthologous from Drosophila proteins were made using DIOPT (see ‘Materials and methods’ for detail). Proteins were grouped in NTC/Prp19-related complex (light gray), NTC/Prp19 complex (dark gray), general spliceosomal related proteins, miscellaneous, and ribosomal proteins. Non-reproducible (only 1 peptide in one replica) and non-specific proteins (more than 1 peptide in negative controls [−]) are listed separately. (*) Spliceosomal proteins in non-reproducible table, (**) NTC/Prp19 complex or NTC/Prp19-related complex subunits present in non-reproducible and non-specific tables.DOI: http://dx.doi.org/10.7554/eLife.02181.014
Genes (133): AASDH, ACTG1, ADRM1, AKR1D1, AQR, ARGLU1, ATP5F1A, ATP5F1B, BCAS2, BUD31, CAMK2D, CCDC12, CCT2, CCT3, CCT5, CCT6A, CCT7, CCT8, CDC40, CDC5L, CDK11B, CFAP44, CHTOP, CRNKL1, CRYAB, CTNNA2, CTNNB1, CWC15, CWC22, CWC25, DDX11, DDX41, DDX6, DHX15, DLAT, EEF1A2, EFTUD2, ESS2, FAU, GAPDH, GNAO1, HSPA5, HSPA8, HSPA9, HSPD1, IFI30, ISY1, MANF, ME1, NCOA7, NEURL1, NEURL2, NME1, PABPC4, PGAM5, PHF5A, PLRG1, PNP, PPIE, PPIF, PPIL1, PRPF19, PRPF8, PSMB1, PSMC2, PSMD14, RAB1A, RAN, RBM22, RPL10A, RPL10L, RPL11, RPL13, RPL14, RPL15, RPL19, RPL22, RPL23, RPL23A, RPL24, RPL3, RPL30, RPL35A, RPL36, RPL37, RPL4, RPL6, RPL7, RPL7A, RPL8, RPS11, RPS14, RPS17, RPS18, RPS2, RPS23, RPS26, RPS27, RPS27A, RPS29, RPS3, RPS3A, RPS4X, RPS5, RPS6, RPS8, SAP30BP, SF3A1, SF3B1, SF3B2, SF3B3, SLC25A4, SNRNP200, SNRPB, SNRPD1, SNRPD3, SNRPG, SNW1, SOD2, SREK1, SRRM1, SRRM2, SYF2, TPM1, TUBA3D, TUBAL3, TUBB2A, TUBB2B, TUBB4B, UBA52, UNCX, XAB2, YWHAZ
